Paper: PMC11931126 (part 2 of 2)
Gene lists read by software from the paper's tables and supplementary files (Rummagene). Names were converted to human gene symbols, whatever the organism studied; row order is not kept.

Column: Table_2.XLSX-gene_list-BOLL
Genes (8): CCNA1 CDC14A CDKN2B GATA3 KLF11 KMT2E MYBL1 TICRR

Column: Table_2.XLSX-gene_list-BOP1
Genes (8): CCNA2 CDC14B CDKN2C GEN1 KLF4 LFNG MYH9 TOPBP1

Column: Table_2.XLSX-gene_list-BORA
Genes (8): CCNB1 CDC14C CDKN2D GFI1B KMT2E LGMN NANOS2 TP53

Column: Table_2.XLSX-gene_list-BRCA1
Genes (8): CCNB2 CDC16 CDKN3 GIGYF2 LATS1 LRP5 NBN TPD52L1

Column: Table_2.XLSX-gene_list-BRCA2
Genes (8): CCNB3 CDC20 CDT1 GJC2 LATS2 LRP6 NCAPD2 TRIM39

Column: Table_2.XLSX-gene_list-BRCC3
Genes (7): CCND1 CDC23 CENPE GML LSM10 NCAPD3 UBE2A

Column: Table_2.XLSX-gene_list-BRD4
Genes (7): CCND2 CDC25A CENPF GMNC LSM11 NCAPH UIMC1

Column: Table_2.XLSX-gene_list-BRD7
Genes (8): CCND3 CDC25B CPAP GMNN MACROH2A1 MAP3K11 NCAPH2 USH1C

Column: Table_2.XLSX-gene_list-BRD8
Genes (8): CCNDBP1 CDC25C CEP63 GPER1 MAD1L1 MBLAC1 NDC1 USP17L2

Column: Table_2.XLSX-gene_list-BRDT
Genes (8): CCNE1 CDC26 CHEK1 GPNMB MAD2L1 MDM2 NDC80 USP47

Column: Table_2.XLSX-gene_list-BRINP1
Genes (8): CCNE2 CDC27 CHEK2 GPR132 MAD2L1BP MEPCE NEK2 VPS4A

Column: Table_2.XLSX-gene_list-BRINP2
Genes (8): CCNF CDC34 CHFR GPR15LG MAGEA4 METTL13 NPM2 VPS4B

Column: Table_2.XLSX-gene_list-BRINP3
Genes (7): CCNG1 CDC42 CHMP2A GTSE1 MAP10 NPPC WEE1

Column: Table_2.XLSX-gene_list-BRIP1
Genes (7): CCNG2 CDC45 CHMP4B H2AX MAP3K20 NPR2 WNT10B

Column: Table_2.XLSX-gene_list-BRME1
Genes (7): CCNH CDC6 CHMP4C HASPIN MAP3K7 NSUN2 ZFYVE19

Column: Table_2.XLSX-gene_list-BROX
Genes (7): CCNI CDC7 CHMP7 HECA MAPK15 NUF2 ZNF830

Column: Table_2.XLSX-gene_list-BRSK1
Genes (6): CCNI2 CDC73 CKS1B HEXIM1 MAPRE3 NUMA1

Column: Table_2.XLSX-gene_list-BRSK2
Genes (6): CCNJ CDCA2 CKS2 HEXIM2 MARK4 OOEP

Column: Table_2.XLSX-gene_list-BTBD18
Genes (6): CCNJL CDCA5 CLASP1 HHEX MBLAC1 ORC4

Column: Table_2.XLSX-gene_list-BTC
Genes (6): CCNK CDCA8 CLASP2 HINFP MDM2 OSGIN2

Column: Table_2.XLSX-gene_list-BTG1
Genes (6): CCNL1 CDK1 CLOCK HLA-G MECP2 OVOL1

Column: Table_2.XLSX-gene_list-BTG2
Genes (6): CCNL2 CDK10 CLSPN HORMAD1 MED1 P3H4

Column: Table_2.XLSX-gene_list-BTG3
Genes (6): CCNO CDK11A CPSF3 HOXC9 MEIOC PDE3A

Column: Table_2.XLSX-gene_list-BTG4
Genes (6): CCNP CDK11B CRADD HOXD10 MEIOSIN PIWIL1

Column: Table_2.XLSX-gene_list-BTN2A2
Genes (6): CCNQ CDK14 CRLF3 HPGD MEIS2 PIWIL2

Column: Table_2.XLSX-gene_list-BTRC
Genes (6): CCNT1 CDK15 CRNN HTRA2 MEPCE PIWIL3

Column: Table_2.XLSX-gene_list-BUB1
Genes (5): CCNT2 CDK16 CRY1 HUS1 PIWIL4

Column: Table_2.XLSX-gene_list-BUB1B
Genes (5): CCNY CDK17 CTC1 HUS1B PKMYT1

Column: Table_2.XLSX-gene_list-BUB3
Genes (5): CCP110 CDK18 CTDP1 IER3 PLCB1

Column: Table_2.XLSX-gene_list-C10orf90
Genes (5): CCPG1 CDK2 CTDSP1 IK PLD6

Column: Table_2.XLSX-gene_list-C11orf80
Genes (5): CCSAP CDK2AP2 CTDSP2 IL10 PLK1

Column: Table_2.XLSX-gene_list-C14orf39
Genes (5): CD28 CDK3 CTDSPL INCA1 PPP2CA

Column: Table_2.XLSX-gene_list-C1orf112
Genes (5): CDC123 CDK4 CUL1 INCENP PPP2R1A

Column: Table_2.XLSX-gene_list-C1orf146
Genes (5): CDC14A CDK5 CUL2 INHA PRDM7

Column: Table_2.XLSX-gene_list-C2CD3
Genes (5): CDC14B CDK5RAP2 CUL3 INHBA PRDM9

Column: Table_2.XLSX-gene_list-C6orf89
Genes (5): CDC14C CDK5RAP3 CUL4A INIP PRR19

Column: Table_2.XLSX-gene_list-C9orf78
Genes (5): CDC16 CDK6 CUL4B INTS3 PSMA8

Column: Table_2.XLSX-gene_list-CABLES1
Genes (5): CDC20 CDK7 CUL5 INTS7 PSMC3IP

Column: Table_2.XLSX-gene_list-CABLES2
Genes (5): CDC23 CDK9 CYP1A1 IPO5 PSMD13

Column: Table_2.XLSX-gene_list-CACNB4
Genes (6): CDC25A CDKN1A DACT1 IPO7 MRGPRX2 PTEN

Column: Table_2.XLSX-gene_list-CACUL1
Genes (6): CDC25B CDKN1B DBF4 JADE1 MSX1 PTTG1

Column: Table_2.XLSX-gene_list-CALM1
Genes (7): CDC25C CDKN1C DBF4B KANK2 MLF1 MSX2 PTTG2

Column: Table_2.XLSX-gene_list-CALM2
Genes (6): CDC26 CDKN2A DCUN1D3 KAT2A MN1 MTA3

Column: Table_2.XLSX-gene_list-CALM3
Genes (7): CDC27 CDKN2B DDB1 KAT2B MNAT1 MTBP RAD1

Column: Table_2.XLSX-gene_list-CALR
Genes (7): CDC37 CDKN2C DDR2 KIF25 MTBP NANOGP8 RAD21

Column: Table_2.XLSX-gene_list-CAMK1
Genes (7): CDC42 CDKN2D DDRGK1 KLF4 MUC1 NCAPD2 RAD21L1

Column: Table_2.XLSX-gene_list-CAMK2A
Genes (7): CDC45 CDKN3 DDX39B KLHL22 MYC NCAPD3 RAD50

Column: Table_2.XLSX-gene_list-CAMSAP3
Genes (7): CDC5L CDT1 DDX3X KNL1 MYO16 NCAPG RAD51

Column: Table_2.XLSX-gene_list-CAPN3
Genes (7): CDC6 CENPA DLG1 KNTC1 NACC2 NCAPG2 RAD51AP1

Column: Table_2.XLSX-gene_list-CASP2
Genes (7): CDC7 CENPC DLGAP5 LATS1 NANOGP8 NCAPH RAD51B

Column: Table_2.XLSX-gene_list-CASP3
Genes (7): CDC73 CENPE DNA2 LATS2 NCAPH2 NPAT RAD51C

Column: Table_2.XLSX-gene_list-CASP8AP2
Genes (7): CDCA2 CENPF DNM2 LCMT1 NDC80 PAF1 RAD51D

Column: Table_2.XLSX-gene_list-CATSPERZ
Genes (7): CDCA5 CENPH DONSON LIF NEUROG1 PAGR1 RAD54B

Column: Table_2.XLSX-gene_list-CAV2
Genes (7): CDCA8 CENPI DOT1L LILRB1 NKX3-1 PBRM1 RAD54L

Column: Table_2.XLSX-gene_list-CCAR1
Genes (7): CDK1 CPAP DPF1 MACROH2A1 NPM1 PHB2 RBBP8

Column: Table_2.XLSX-gene_list-CCAR2
Genes (7): CDK10 CENPK DPF2 MAD1L1 NPM2 PHF10 RBM46

Column: Table_2.XLSX-gene_list-CCDC102B
Genes (7): CDK11A CENPT DPF3 MAD2L1 NPR2 PHF8 RBM7

Column: Table_2.XLSX-gene_list-CCDC124
Genes (7): CDK11B CENPW DTL MAD2L1BP NR2E1 PIAS1 REC114

Column: Table_2.XLSX-gene_list-CCDC42
Genes (7): CDK12 CEP126 DTX3L MAD2L2 NSFL1C PIDD1 REC8

Column: Table_2.XLSX-gene_list-CCDC57
Genes (7): CDK13 CEP192 DUSP1 MAP3K20 NSMCE2 PIM2 RMI1

Column: Table_2.XLSX-gene_list-CCDC61
Genes (7): CDK14 CEP250 DYNC1LI1 MAPK12 NUDT16 PKD1 RNF212

Column: Table_2.XLSX-gene_list-CCDC69
Genes (7): CDK15 CEP55 DYRK3 MAPK14 NUMA1 PKD2 RNF212B

Column: Table_2.XLSX-gene_list-CCDC8
Genes (7): CDK16 CEP85 E2F1 MBTPS1 NUP62 PLCB1 RPA1

Column: Table_2.XLSX-gene_list-CCL2
Genes (7): CDK17 CEP97 E2F2 MBTPS2 NUPR1 PLCG2 RPL10L

Column: Table_2.XLSX-gene_list-CCNA1
Genes (7): CDK18 CETN1 E2F3 MCIDAS NUSAP1 PLK2 RPS6KA2

Column: Table_2.XLSX-gene_list-CCNA2
Genes (7): CDK19 CETN2 E2F4 MDC1 OOEP PLK3 RSPH1

Column: Table_2.XLSX-gene_list-CCNB1
Genes (7): CDK2 CFL1 E2F6 OPN1LW PLK5 SAXO6 SEPTIN1

Column: Table_2.XLSX-gene_list-CCNB1IP1
Genes (7): CDK20 CHAMP1 E2F7 MDM2 OPN1MW PLRG1 SGO1

Column: Table_2.XLSX-gene_list-CCNB2
Genes (7): CDK2AP2 CHEK1 ECD MEIOC OPN1MW2 PML SGO2

Column: Table_2.XLSX-gene_list-CCNB3
Genes (7): CDK3 CHEK2 EGFR MEN1 OR1A2 POLE SHCBP1L

Column: Table_2.XLSX-gene_list-CCNC
Genes (7): CDK4 CHFR EIF2AK4 METTL13 OR2A4 PPP2CA SHOC1

Column: Table_2.XLSX-gene_list-CCND1
Genes (7): CDK5 CHMP1A EIF4E MIIP OVOL1 PPP3CA SIRT2

Column: Table_2.XLSX-gene_list-CCND2
Genes (6): CDK5R1 CHMP1B EIF4EBP1 PAF1 PPP6C SIRT7

Column: Table_2.XLSX-gene_list-CCND3
Genes (6): CDK5R2 CHMP2A EIF4G1 PAFAH1B1 PRAP1 SLC25A31

Column: Table_2.XLSX-gene_list-CCNDBP1
Genes (6): CDK5RAP1 CHMP2B EME1 PAGR1 PRKDC SLC26A8

Column: Table_2.XLSX-gene_list-CCNE1
Genes (6): CDK5RAP2 CHMP3 EME2 PBX1 PRMT2 SLX4

Column: Table_2.XLSX-gene_list-CCNE2
Genes (6): CDK5RAP3 CHMP4A ENSA PCID2 PSME1 SMC1A

Column: Table_2.XLSX-gene_list-CCNF
Genes (6): CDK6 CHMP4B EPS8 PDGFB PSME2 SMC1B

Column: Table_2.XLSX-gene_list-CCNG1
Genes (5): CDK7 ERCC2 PDGFRB PSME3 SMC2

Column: Table_2.XLSX-gene_list-CCNG2
Genes (6): CDK8 CHMP4C ERCC3 PHB2 PTEN SMC3

Column: Table_2.XLSX-gene_list-CCNH
Genes (6): CDK9 CHMP5 ERCC6 PHIP PTPN6 SMC4

Column: Table_2.XLSX-gene_list-CCNI
Genes (6): CDKL1 CHMP6 ESPL1 PHOX2B RB1 SPATA17

Column: Table_2.XLSX-gene_list-CCNI2
Genes (6): CDKL2 CHMP7 ESRRB PIWIL2 RBBP8 SPATA22

Column: Table_2.XLSX-gene_list-CCNJ
Genes (6): CDKL3 CIB1 ETAA1 PKD1 RBL1 SPDYA

Column: Table_2.XLSX-gene_list-CCNJL
Genes (6): CDKL4 CIT EZH2 PKD2 RBL2 SPIN1

Column: Table_2.XLSX-gene_list-CCNK
Genes (6): CDKL5 CKAP2 FAM107A PKN2 RCC1 SPIRE1

Column: Table_2.XLSX-gene_list-CCNL1
Genes (6): CDKN1A CKAP5 PKP4 RDX SACK1D SPIRE2

Column: Table_2.XLSX-gene_list-CCNL2
Genes (6): CDKN1B CKS1B FANCD2 PLCB1 RFWD3 SPO11

Column: Table_2.XLSX-gene_list-CCNO
Genes (6): CDKN1C CKS2 FBXL15 PLCG2 RGCC STAG2

Column: Table_2.XLSX-gene_list-CCNP
Genes (6): CDKN2A CLASP1 FBXL7 PLK4 RHOU STAG3

Column: Table_2.XLSX-gene_list-CCNQ
Genes (6): CDKN2B CLASP2 FBXO31 PLRG1 RPA2 STRA8

Column: Table_2.XLSX-gene_list-CCNT1
Genes (6): CDKN2C CLIP1 FBXO4 PLSCR1 RPL26 SUN1

Column: Table_2.XLSX-gene_list-CCNT2
Genes (6): CDKN2D CLSPN FBXO5 POLDIP2 RPS27L SUN2

Column: Table_2.XLSX-gene_list-CCNY
Genes (6): CDKN3 CLTC FBXO6 PPP1R10 RPS6 SYCE1

Column: Table_2.XLSX-gene_list-CCP110
Genes (6): CDT1 CLTCL1 FBXO7 PPP1R35 RPS6KB1 SYCE1L

Column: Table_2.XLSX-gene_list-CCPG1
Genes (6): CEBPA CNTROB FBXW7 PRAP1 RPTOR SYCE2

Column: Table_2.XLSX-gene_list-CCSAP
Genes (6): CENATAC CPSF3 FEM1B PRDM7 RRM1 SYCE3

Column: Table_2.XLSX-gene_list-CD28
Genes (6): CENPE CRADD FGF10 PRDM9 RRM2 SYCP1

Column: Table_2.XLSX-gene_list-CD2AP
Genes (7): CENPF CRLF3 FHL1 MOS PRKCA SASS6 SYCP2

Column: Table_2.XLSX-gene_list-CDC123
Genes (7): CPAP CTC1 FOXM1 MRE11 PRKCE SDE2 SYCP2L

Column: Table_2.XLSX-gene_list-CDC14A
Genes (7): CENPV CTDNEP1 FOXN3 MRNIP PROX1 SKP2 SYCP3

Column: Table_2.XLSX-gene_list-CDC14B
Genes (7): CEP120 CTDP1 FOXO4 MSH2 PSMD10 SLFN11 TAF1L

Column: Table_2.XLSX-gene_list-CDC14C
Genes (7): CEP131 CTDSP1 FZR1 MTBP PSRC1 SMARCA2 TDRD1

Column: Table_2.XLSX-gene_list-CDC16
Genes (7): CEP250 CTDSP2 GEN1 MUC1 PTK6 SMARCA4 TDRD12

Column: Table_2.XLSX-gene_list-CDC20
Genes (7): CEP295 CTDSPL GFI1 MUS81 PTPN11 SMARCB1 TDRD9

Column: Table_2.XLSX-gene_list-CDC23
Genes (7): CEP295NL CTNNB1 GFI1B MYO16 RAB11A SMARCC1 TDRKH

Column: Table_2.XLSX-gene_list-CDC25A
Genes (7): CEP63 CUL1 GIGYF2 MYOCD RACGAP1 SMARCC2 TERB1

Column: Table_2.XLSX-gene_list-CDC25B
Genes (7): CEP76 CUL2 GJC2 NAA10 RAD18 SMARCD1 TERB2

Column: Table_2.XLSX-gene_list-CDC25C
Genes (7): CEP85 CUL3 GLI1 NABP1 RAD21 SMARCD2 TERF1

Column: Table_2.XLSX-gene_list-CDC26
Genes (7): CEP97 CUL4A GML NABP2 RAD23A SMARCD3 TESMIN

Column: Table_2.XLSX-gene_list-CDC27
Genes (7): CETN2 CUL4B GPNMB NACC2 RAD51AP1 SMARCE1 TEX11

Column: Table_2.XLSX-gene_list-CDC34
Genes (7): CGREF1 CUL5 GPR132 NAE1 RAD51B SOX2 TEX12

Column: Table_2.XLSX-gene_list-CDC37
Genes (7): CGRRF1 CUL7 GPR15LG NANOS2 RAD51C SPDYA TEX14

Column: Table_2.XLSX-gene_list-CDC42
Genes (7): CHEK1 CUL9 GSPT1 NBN RANBP1 STIL TEX15

Column: Table_2.XLSX-gene_list-CDC45
Genes (7): CHEK2 CYLD GTSE1 NDC80 RARA STOX1 TEX19

Column: Table_2.XLSX-gene_list-CDC5L
Genes (7): CHFR CYP1A1 H2AX NEK11 RB1 STXBP4 TOP2A

Column: Table_2.XLSX-gene_list-CDC6
Genes (7): CHMP1A DACT1 HASPIN NEK2 RBM46 SUSD2 TOP2B

Column: Table_2.XLSX-gene_list-CDC7
Genes (7): CHMP1B DAPK3 HECW2 NHERF1 RCC2 TAF1 TOP3A

Column: Table_2.XLSX-gene_list-CDC73
Genes (7): CHMP2A DBF4 HINFP NLE1 RDX TAF10 TRIM75

Column: Table_2.XLSX-gene_list-CDCA2
Genes (7): CHMP2B DBF4B HORMAD1 NLRP2B RGCC TBX2 TRIP13

Column: Table_2.XLSX-gene_list-CDCA3
Genes (7): CHMP3 DCDC1 HSPA2 NME6 RHNO1 TCIM TTK

Column: Table_2.XLSX-gene_list-CDCA5
Genes (7): CHMP4A DCTN1 HUS1 NOP53 RHOA TERT TUBB8

Column: Table_2.XLSX-gene_list-CDCA8
Genes (7): CHMP4B DCTN2 HUS1B NPM1 ROCK2 TFDP1 TUBG1

Column: Table_2.XLSX-gene_list-CDK1
Genes (6): DCTN3 HYAL1 NPPC RPS15A TFDP3 TUBG2

Column: Table_2.XLSX-gene_list-CDK10
Genes (7): CHMP4C DCTN6 ID2 NPR2 RPS6KB1 TM4SF5 TUBGCP2

Column: Table_2.XLSX-gene_list-CDK11A
Genes (7): CHMP5 DCUN1D3 ID4 NR2F2 RPTOR TMEM14B TUBGCP3

Column: Table_2.XLSX-gene_list-CDK11B
Genes (7): CHMP6 DDB1 IER3 NR4A1 RRM1 TP53 TUBGCP4

Column: Table_2.XLSX-gene_list-CDK12
Genes (7): CHMP7 DDR2 IK NSUN2 RRM2 TREX1 TUBGCP5

Column: Table_2.XLSX-gene_list-CDK13
Genes (7): CHORDC1 DDX3X INCENP NUBP1 RRM2B TRIAP1 TUBGCP6

Column: Table_2.XLSX-gene_list-CDK14
Genes (7): CIT DIS3L2 ING4 NUDT6 RXFP3 TRIM39 UBB

Column: Table_2.XLSX-gene_list-CDK15
Genes (7): CITED2 DLG1 INHBA NUF2 SASS6 TRIM71 UBE2B

Column: Table_2.XLSX-gene_list-CDK16
Genes (7): CKS1B DLGAP5 INIP NUPR1 SCAND3 UBE2E2 UBR2

Column: Table_2.XLSX-gene_list-CDK17
Genes (7): CKS2 DMRT1 INO80 NUPR2 SH2B1 USP17L2 USP26

Column: Table_2.XLSX-gene_list-CDK18
Genes (7): CLOCK DNA2 INTS3 ORC1 SHB USP29 UTP14C

Column: Table_2.XLSX-gene_list-CDK19
Genes (7): CLSPN DNM2 INTS7 OVOL1 SIN3A USP37 WASHC5

Column: Table_2.XLSX-gene_list-CDK2
Genes (7): CLTC DONSON IQGAP3 PABIR1 SIRT2 WAC WBP2NL

Column: Table_2.XLSX-gene_list-CDK20
Genes (7): CNTD1 DPF1 ITGB1 PARP9 SLC6A4 WEE1 WEE2

Column: Table_2.XLSX-gene_list-CDK2AP1
Genes (7): COPS5 DPF2 JADE1 PCID2 SLF1 WNT4 ZNF324

Column: Table_2.XLSX-gene_list-CDK2AP2
Genes (7): CPSF3 DPF3 KANK2 PIDD1 SLF2 WNT5A ZNF655

Column: Table_2.XLSX-gene_list-CDK3
Genes (7): CRADD DRD3 KCNA5 PINX1 SMARCD3 XRCC2 ZPR1

Column: Table_2.XLSX-gene_list-CDK4
Genes (6): CRLF3 DRG1 KCNH5 PKD2 SMC2 YTHDC2

Column: Table_2.XLSX-gene_list-CDK5
Genes (6): CRNN DSN1 KDM8 PKMYT1 SMC4 YTHDF2

Column: Table_2.XLSX-gene_list-CDK5R1
Genes (6): CRY1 DTL KHDRBS1 PLK1 SMC5 ZCWPW1

Column: Table_2.XLSX-gene_list-CDK5R2
Genes (6): CSNK2A1 DUSP1 KIF14 PLK2 SMC6 ZFP42

Column: Table_2.XLSX-gene_list-CDK5RAP1
Genes (6): CSNK2A2 DUSP3 KLF11 PLK3 SMOC2 ZNF318

Column: Table_2.XLSX-gene_list-CDK5RAP2
Genes (6): CSPP1 DYNC1H1 KLF4 PML SMPD3 ZNF541

Column: Table_2.XLSX-gene_list-CDK5RAP3
Genes (6): CTBP1 DYNC1LI1 KLHL18 PPP1R10 SOX15 ZSCAN21

Column: Table_2.XLSX-gene_list-CDK6
Genes (6): CTC1 DYNLT1 KLHL22 PPP1R13B SPAG5 ZW10

Column: Table_2.XLSX-gene_list-CDK7
Genes (5): CTCF DYNLT3 KMT2E PPP2R5B SPAST

Column: Table_2.XLSX-gene_list-CDK8
Genes (5): CTDSP1 E2F1 KNL1 PRAP1 SPDYA

Column: Table_2.XLSX-gene_list-CDK9
Genes (5): CTDSP2 E2F2 KNTC1 PRKDC SPHK1

Column: Table_2.XLSX-gene_list-CDKL1
Genes (5): CTDSPL E2F3 LATS1 PRMT2 SRPK2

Column: Table_2.XLSX-gene_list-CDKL2
Genes (5): CTNNB1 E2F4 LATS2 PROX1 SSTR5

Column: Table_2.XLSX-gene_list-CDKL3
Genes (5): CUL3 E2F6 LCMT1 PRPF19 STAT5B

Column: Table_2.XLSX-gene_list-CDKL4
Genes (5): CUL4A E2F7 LSM10 PSMG2 STIL

Column: Table_2.XLSX-gene_list-CDKL5
Genes (5): CUL4B E2F8 LSM11 PTEN STOX1

Column: Table_2.XLSX-gene_list-CDKN1A
Genes (5): CUL7 E4F1 MACROH2A1 PTGS2 STRA8

Column: Table_2.XLSX-gene_list-CDKN1B
Genes (5): CUL9 ECD MAD1L1 PTPN11 STXBP4

Column: Table_2.XLSX-gene_list-CDKN1C
Genes (5): CXCR5 ECT2 MAD2L1 PTPN3 SVIL

Column: Table_2.XLSX-gene_list-CDKN2A
Genes (5): CYLD EDN1 MAD2L1BP PTPRK TAL1

Column: Table_2.XLSX-gene_list-CDKN2B
Genes (5): CYP1A1 EDN3 MAD2L2 RAD1 TAS1R2

Column: Table_2.XLSX-gene_list-CDKN2C
Genes (5): DAB2IP EDNRA MAP3K11 RAD17 TAS2R13

Column: Table_2.XLSX-gene_list-CDKN2D
Genes (5): DACH1 EFHC1 MAP3K20 RAD21 TBX2

Column: Table_2.XLSX-gene_list-CDKN3
Genes (5): DACT1 EGF MAPK14 RAD50 TBX20

Column: Table_2.XLSX-gene_list-CDT1
Genes (5): DAPK3 EGFR MAPK15 RAD51 TBX3

Column: Table_2.XLSX-gene_list-CEBPA
Genes (5): DBF4 EIF4E MASTL RAD9A TERT

Column: Table_2.XLSX-gene_list-CECR2
Genes (5): DBF4B EIF4EBP1 MBLAC1 RAD9B TFDP1

Column: Table_2.XLSX-gene_list-CENATAC
Genes (5): DCDC1 EIF4G1 MBTPS1 RB1 TGFA

Column: Table_2.XLSX-gene_list-CENPA
Genes (5): DCTN1 EME1 MBTPS2 RBBP8 TGFB2

Column: Table_2.XLSX-gene_list-CENPC
Genes (5): DCUN1D3 EME2 MDC1 RBL1 TGM1

Column: Table_2.XLSX-gene_list-CENPE
Genes (5): DDB1 EML1 MDM2 RBL2 THOC1

Column: Table_2.XLSX-gene_list-CENPF
Genes (5): DDIAS EML3 MECP2 RBM14 THOC5

Column: Table_2.XLSX-gene_list-CENPH
Genes (5): DDIT3 EML4 MELK RBM46 TMOD3

Column: Table_2.XLSX-gene_list-CENPI
Genes (5): DDR2 ENKD1 MEPCE RFPL1 TNF

Column: Table_2.XLSX-gene_list-CENPJ
Genes (5): DDRGK1 ENSA METTL13 RFWD3 TPR

Column: Table_2.XLSX-gene_list-CENPK
Genes (5): DDX11 EPGN MIIP RGCC TRIM21
